Paper: PMC12149446
Source: Rummagene, which extracts columns of genes from supplementary tables. Genes are given as human symbols even where the study used another organism, and not in the table's order.

Column: mmc6.xlsx-Лист1-NR
Genes (5): NR1H2 NR4A2 PPARG RARB RXRA
